Paper: PMC12611787 (part 10 of 14)
Source: Rummagene, which extracts columns of genes from supplementary tables. Genes are given as human symbols even where the study used another organism, and not in the table's order.

Column: 41587_2024_2512_MOESM6_ESM.xlsx-A4_drug_rest-ensembl_gene_id
Genes (2481): A1BG, A2ML1, ABCA10, ABHD15, ABHD16B, ABHD17A, ABHD17B, ABHD17C, ABHD18, ACP7, ACR, ACRBP, ACTN2, ACTR1A, ACTRT2, ADAMDEC1, ADAMTS1, ADAMTS10, ADAMTS12, ADAMTS14, ADAMTS16, ADAMTS17, ADAMTS18, ADAMTS19, ADAMTS2, ADAMTS20, ADAMTS3, ADAMTS4, ADAMTS6, ADAMTS8, ADAMTSL1, ADAMTSL2, ADAMTSL3, ADAMTSL5, ADARB1, ADARB2, ADAT1, ADAT2, ADCK1, ADM, ADM2, ADPRHL1, ADRM1, AEN, AFF1, AFM, AGBL1, AGBL2, AGBL3, AGBL4, AGBL5, AGGF1, AGO2, AGR2, AGR3, AGRP, AGTPBP1, AIFM2, AIFM3, AIP, AIPL1, AKAP1, AKAP10, AKAP12, AKAP3, AKAP4, AKAP8, AKAP8L, AKAP9, AKR1B15, AKR1C1, AKR1C8, AKR7A2, AKR7A3, AKT1S1, ALB, ALKAL1, ALKAL2, ALKBH1, ALKBH4, ALKBH5, ALKBH6, ALKBH7, ALPK1, ALPK2, ALPK3, ALS2, AMBN, AMELY, AMH, AMN1, AMOTL1, AMTN, AMZ1, AMZ2, ANGEL1, ANGEL2, ANGPT4, ANGPTL5, ANGPTL6, ANGPTL7, ANGPTL8, ANKRD60, ANKRD9, ANOS1, ANXA11, AOPEP, APEX2, APLN, APOA2, APOA5, APOBEC3A, APOBEC3G, APOC1, APOC2, APOC3, APOC4, APOE, APOF, APOL1, APOL2, APOM, APOO, APTX, ARB2A, ARHGEF10, ARHGEF6, ARHGEF7, ARL10, ARL6IP5, ARMCX5, ARNT2, ARSD, ARSH, ART5, ARTN, ASCC2, ASH2L, ASIP, ASPHD1, ASPHD2, ASTL, ATAD1, ATAD3A, ATL2, ATL3, ATP23, ATXN3, ATXN7L1, ATXN7L2, AVP, AZIN1, AZU1, BAIAP2L1, BAK1, BAX, BCCIP, BCDIN3D, BCL2L13, BCL2L15, BCL2L2-PABPN1, BCL7A, BCS1L, BICD1, BIK, BIN1, BIN3, BKGD, BLMH, BMP15, BMP4, BMP5, BMP6, BMP7, BMP8A, BMP8B, BMPER, BNIPL, BOLA1, BOLA3, BPIFA1, BPIFA2, BPIFA3, BPIFB1, BPIFB2, BPIFB3, BPIFB4, BPIFB6, BPIFC, BRD7, BRINP3, BTNL8, BUB1, BUB1B, C15orf61, C16orf89, C17orf67, C18orf54, C1QB, C1QC, C1QL1, C1QL2, C1QL3, C1QL4, C1QTNF1, C1QTNF12, C1QTNF3, C1QTNF4, C1QTNF5, C1QTNF6, C1QTNF7, C1QTNF8, C1QTNF9, C1QTNF9B, C1RL, C1orf56, C2, C21orf91, C2CD2, C2orf66, C2orf69, C5orf46, C6, C6orf15, C6orf58, C7, C8A, C8B, C9, CACFD1, CALM2, CALM3, CAMK1, CAMK2N2, CAPN11, CAPN12, CAPN13, CAPN14, CAPN15, CAPN2, CAPN6, CAPN8, CAPN9, CAPRIN1, CAPRIN2, CAPZA1, CAPZA2, CARD14, CARD16, CARD18, CARD8, CASP10, CASP14, CASP2, CASP4, CASP5, CASP6, CASP9, CASQ2, CAVIN3, CBLIF, CBLN1, CBLN2, CBLN3, CBLN4, CCAR1, CCBE1, CCDC134, CCDC3, CCDC50, CCDC70, CCER2, CCK, CCL1, CCL13, CCL14, CCL16, CCL17, CCL18, CCL19, CCL20, CCL21, CCL22, CCL23, CCL24, CCL25, CCL26, CCL27, CCL3L3, CCL4, CCL4L2, CCN1, CCN3, CCN4, CCN5, CCN6, CCNG1, CCNG2, CCNH, CCNJ, CCNK, CCNL2, CCNQ, CCT7, CCT8, CD5L, CD99, CDC14A, CDC14B, CDC14C, CDC25A, CDC37L1, CDC42BPA, CDC42BPG, CDC7, CDC73, CDCP2, CDK10, CDK11A, CDK11B, CDK12, CDK14, CDK17, CDK18, CDK20, CDK3, CDKAL1, CDKL1, CDKL3, CDKL4, CDKN1B, CDKN1C, CDKN2B, CDKN2C, CDKN2D, CDKN3, CDNF, CEACAM16, CEBPB, CECR2, CELA2B, CELA3A, CELA3B, CEMIP, CEP41, CER1, CERT1, CES4A, CETN1, CETN2, CETN3, CETP, CFHR1, CFHR2, CFHR3, CFHR4, CFHR5, CFI, CFLAR, CFP, CGA, CGAS, CGB2, CGB3, CGB5, CGB7, CGB8, CGREF1, CHAD, CHADL, CHGB, CHI3L2, CHRD, CHRDL2, CHST5, CIITA, CILP, CILP2, CINP, CISD1, CKAP5, CKLF, CKS2, CLASP1, CLCF1, CLCNKA, CLEC10A, CLEC11A, CLEC18B, CLEC3A, CLEC3B, CLEC4C, CLNS1A, CLP1, CLPSL2, CLUL1, CMTR1, CMTR2, CMYA5, CNIH1, CNIH2, CNKSR3, CNMD, CNNM1, CNOT6L, CNOT7, CNOT8, CNPY4, CNTD1, CNTF, COCH, COL10A1, COL11A2, COL15A1, COL17A1, COL19A1, COL20A1, COL21A1, COL22A1, COL24A1, COL25A1, COL27A1, COL28A1, COL4A1, COL4A2, COL4A3, COL4A4, COL4A5, COL4A6, COL8A1, COL8A2, COL9A1, COL9A2, COL9A3, COLEC10, COLEC11, COLQ, COMMD3, COPA, CORT, COXFA4L3, CPA4, CPA5, CPA6, CPAMD8, CPAP, CPN1, CPN2, CPNE3, CPNE4, CPO, CPPED1, CPSF3, CPXM2, CR1L, CRACR2A, CRACR2B, CRADD, CREG2, CRHBP, CRIPT, CRISP1, CRISP2, CRISP3, CRISPLD1, CRISPLD2, CRKL, CRTAC1, CRYGA, CRYGB, CRYGC, CRYGD, CSE1L, CSF3, CSH1, CSH2, CSHL1, CSN1S1, CSN2, CSN3, CSNK1A1L, CSNK1E, CST1, CST11, CST2, CST3, CST4, CST5, CST6, CST7, CST9, CST9L, CSTA, CSTB, CSTL1, CTDP1, CTDSP2, CTDSPL, CTDSPL2, CTF1, CTHRC1, CTNND2, CTRB1, CTRC, CTRL, CTSO, CTSW, CTU1, CUEDC1, CWC27, CXCL1, CXCL11, CXCL13, CXCL14, CXCL17, CXCL5, CXCL6, CXCL8, CYP27C1, CYP2A13, CYP2A7, CYP4A22, CYP4F11, CYP4F12, CYP4Z1, CYTL1, DAND5, DBF4, DBR1, DCAKD, DCD, DCLK2, DCLRE1B, DCLRE1C, DCP1A, DCP1B, DCP2, DCTN1, DCX, DDI1, DDI2, DDIT4, DDX1, DDX3X, DDX5, DEAF1, DEFA1, DEFA1B, DEFA3, DEFA4, DEFA5, DEFA6, DEFB1, DEFB103A, DEFB103B, DEFB104B, DEFB105B, DEFB106B, DEFB107B, DEFB113, DEFB114, DEFB130B, DEFB136, DEFB4A, DES, DESI1, DESI2, DFFB, DGCR6, DGCR6L, DHH, DHRS12, DIAPH2, DICER1, DIMT1, DIPK2A, DIPK2B, DIS3, DIS3L, DKK2, DKK4, DKKL1, DLG2, DMBT1, DMKN, DMP1, DNAH11, DNAH2, DNAH5, DNAH7, DNAH9, DNAI1, DNAJA3, DNAJB11, DNAJB9, DNAJC10, DNAJC30, DNAJC6, DNASE1, DNASE1L2, DNASE1L3, DNASE2B, DNM1, DNM3, DOCK11, DOHH, DOK1, DOK2, DPH1, DPH6, DPP3, DPP8, DPT, DPY19L1, DPY19L2, DPY19L3, DRAXIN, DRG2, DROSHA, DSPP, DST, DTD2, DUS1L, DUS2, DUS3L, DUS4L, DUSP1, DUSP10, DUSP11, DUSP12, DUSP13B, DUSP14, DUSP15, DUSP16, DUSP18, DUSP19, DUSP2, DUSP21, DUSP22, DUSP26, DUSP28, DUSP29, DUSP3, DUSP4, DUSP5, DUSP7, DUSP8, DUSP9, DXO, DYNC1H1, DYNC1LI1, DYRK3, DYRK4, DZANK1, E2F1, EBI3, ECM2, ECRG4, EDDM3A, EDDM3B, EDIL3, EDN2, EDN3, EEF1AKMT1, EEF1AKMT3, EEPD1, EFEMP2, EFTUD2, EGFL6, EGFL8, EGFLAM, EIF2AK1, EIF2AK2, EIF4A1, EIF4EBP2, EIF4ENIF1, EIF4H, ELAC1, ELAC2, ELAVL1, ELP1, EMC10, EME1, EME2, EMILIN3, ENAM, ENDOD1, ENDOG, ENDOU, ENDOV, ENHO, EPB41, EPN3, EPPIN-WFDC6, EPS8L3, EPYC, ERAL1, ERCC5, ERFE, ERG, ERI2, ERI3, ESM1, ESPL1, EVI5L, EXD2, EXO1, EXO5, EXOG, EXOSC10, EYA2, EYA3, EYA4, EYS, F13B, FAAH2, FAAP20, FADS6, FAM131A, FAM180A, FAM20A, FAM20C, FAM24A, FAM3A, FAM3B, FAM3C, FAM3D, FAN1, FANCD2, FANCI, FASTK, FASTKD1, FASTKD2, FASTKD3, FASTKD4, FASTKD5, FAU, FBL, FBLN1, FBLN5, FBLN7, FBN3, FCGBP, FCMR, FCN2, FCN3, FCRLA, FCRLB, FDCSP, FEN1, FETUB, FGF12, FGF13, FGF19, FGF20, FGF21, FGF23, FGF3, FGF5, FGF6, FGF7, FGF9, FGFBP2, FGFBP3, FGGY, FGL1, FIBIN, FIGN, FIGNL1, FJX1, FKBP11, FKBP15, FKBP1C, FKBP2, FKBP3, FKBP6, FKBP8, FKBPL, FLG, FNDC1, FNDC7, FNTB, FOLR3, FREM1, FREM3, FREY1, FRZB, FSD1L, FSD2, FSHB, FSTL3, FSTL4, FSTL5, FTO, FTSJ1, FUOM, FXYD1, FXYD3, FXYD4, FXYD5, FXYD6, FXYD7, G3BP1, GAB1, GAL, GALP, GAS6, GASK1A, GAST, GATD1, GCG, GDAP1, GDF1, GDF10, GDF11, GDF2, GDF5, GDF6, GDF7, GDF9, GDPGP1, GEN1, GFM1, GFM2, GGTLC1, GGTLC2, GGTLC3, GH1, GH2, GHRH, GID8, GIMAP4, GIP, GIT2, GKAP1, GKN1, GKN2, GLIPR1L1, GLYATL3, GNAT2, GNB3, GNLY, GNRH1, GNRH2, GPCPD1, GPHA2, GPHB5, GPKOW, GPR15LG, GREM2, GRIP1, GRK5, GRK6, GRK7, GRP, GSTA1, GSTA2, GSTA3, GSTA4, GSTM5, GSTP1, GSTT2B, GTF2F1, GTF2F2, GTPBP1, GTPBP4, GUCA2A, GUCA2B, GUF1, GYPB, GYPE, GZMB, GZMK, GZMM, H3-3A, H3-3B, H3C1, H3C10, H3C11, H3C12, H3C13, H3C14, H3C15, H3C2, H3C4, H3C6, H4C1, H4C11, H4C12, H4C13, H4C14, H4C15, H4C16, H4C2, H4C3, H4C4, H4C5, H4C6, H4C8, H4C9, HABP2, HABP4, HAPLN1, HAPLN2, HAPLN3, HAPLN4, HARBI1, HDGF, HEBP1, HECTD4, HELB, HELZ2, HEMK2, HENMT1, HERPUD1, HGFAC, HHAT, HHATL, HHIPL1, HHIPL2, HHLA1, HIGD1A, HIGD2A, HINT2, HINT3, HLA-G, HMCES, HMGB2, HMSD, HNRNPA1, HNRNPUL1, HNRNPUL2, HPR, HRC, HRNR, HSD11B1L, HSF1, HSPA1A, HSPA1B, HSPA9, HSPB3, HSPH1, HTATIP2, HTN1, HTN3, HTRA1, HTRA3, HTRA4, HUNK, HUS1, HYPK, IBA57, IBSP, IFIT1, IFIT1B, IFITM1, IFNA1, IFNA10, IFNA14, IFNA17, IFNA2, IFNA21, IFNA5, IFNA6, IFNA7, IFNA8, IFNE, IFNK, IFNL1, IFNL2, IFNL3, IFNW1, IFT122, IGFALS, IGFBP1, IGFBP2, IGFBP4, IGFBP5, IGFBP6, IGFBPL1, IGFL1, IGFL3, IGIP, IK, IL11, IL12A, IL16, IL17B, IL17C, IL18BP, IL19, IL1RN, IL20, IL21, IL22RA2, IL24, IL25, IL26, IL27, IL31, IL32, IL34, IL36A, IL36B, IL36G, IL36RN, IL37, IL38, IL40, IL7, ILK, ILKAP, IMMP1L, IMPACT, IMPG1, INHA, INHBB, INHBC, INS-IGF2, INSL3, INSL4, INSL5, INSL6, INTS11, IPO11, IPO13, IPO4, IPO5, IPO7, IPO8, IPO9, IQUB, IRAG2, IRAK1BP1, IRAK2, IRF2BP1, IRF2BP2, IRS2, ISG15, ISM1, ISM2, ITFG2, ITGBL1, ITIH1, ITIH3, ITIH4, ITIH6, ITLN2, IZUMO4, JCHAIN, JOSD1, KATNA1, KATNAL1, KATNAL2, KAZALD1, KCNH1, KCNIP1, KCNIP2, KCNIP4, KCP, KDM4D, KDM4E, KERA, KIAA1191, KIF12, KIF1B, KIF20B, KIF23, KIF27, KIF2A, KIF4A, KIF6, KIF9, KIFC1, KIFC2, KIR2DL1, KIR2DL4, KIR3DL2, KIR3DL3, KISS1, KLF4, KLF5, KLK10, KLK11, KLK12, KLK13, KLK14, KLK15, KLK2, KLK3, KLK4, KLK5, KLK8, KLK9, KNDC1, KPNA2, KPNB1, KRT6A, KRTDAP, KSR2, KY, L3HYPDH, LACTB2, LAD1, LAIR2, LAMB4, LAPTM4A, LCN1, LCN10, LCN12, LCN6, LCN8, LEAP2, LECT2, LEFTY1, LEFTY2, LENG9, LETMD1, LGALS12, LGALS4, LGALS7, LGALS7B, LGI1, LGI3, LGI4, LHB, LIG4, LILRA2, LILRA4, LILRA6, LIPJ, LLGL2, LMAN1, LMCD1, LMLN, LONP1, LONP2, LOXL1, LOXL3, LPA, LRBA, LRCH1, LRCH3, LRCH4, LRG1, LRGUK, LRRC17, LRRC26, LRRC55, LRRC59, LRRC63, LRRC8D, LRRC8E, LRRK1, LTBP2, LUZP2, LXN, LY86, LYG2, LYPD6, LYZL1, LYZL2, MAGEA1, MAGEA3, MAGEC1, MAGEC2, MAMDC2, MANF, MAP3K14, MAP3K20, MAP3K21, MAP7D3, MAPK4, MAPK6, MAPK8IP2, MAPK8IP3, MAPKAPK5, MAPKBP1, MAS1L, MAST2, MAST3, MAST4, MATN1, MATN2, MATN3, MATN4, MBLAC1, MBLAC2, MCFD2, MCM3AP, MCM8, MCM9, MCTS1, MDK, MDP1, MED20, MEGF6, MEIOB, MEPCE, MEPE, MEST, METAP1D, METRN, METRNL, METTL1, METTL14, METTL15, METTL16, METTL17, METTL18, METTL21A, METTL21C, METTL22, METTL23, METTL24, METTL25, METTL4, METTL5, MFAP1, MFAP2, MFHAS1, MGME1, MGP, MIA, MICU1, MICU3, MIDN, MINDY1, MINDY2, MIPEP, MISO1, MITF, MKLN1, MLANA, MLF1, MLH1, MLH3, MLN, MLX, MMRN2, MOB1B, MOB3B, MOB3C, MOK, MORC1, MORC2, MORC3, MORC4, MOS, MOV10, MPG, MPP2, MPP3, MPPED1, MPPED2, MRM1, MRM3, MRPL44, MRPL58, MRPS30, MRS2, MSMB, MSMP, MST1, MTMR10, MTMR11, MTMR12, MTPAP, MUC20, MUC5B, MUC6, MUC7, MUCL1, MUS81, MUTYH, MX1, MYB, MYBPC3, MYCBP, MYDGF, MYL3, MYO3A, MYO3B, MYOC, MZB1, N4BP2, NAA11, NACA, NACAD, NAIP, NAPSA, NASP, NAXE, NCCRP1, NCF2, NCK2, NCOA3, NDFIP1, NDNF, NDOR1, NDRG2, NDUFAF6, NEB, NEDD9, NEFL, NEIL2, NEIL3, NEK1, NEK10, NEK3, NEK4, NEK5, NEK6, NEK7, NEK8, NEK9, NELL2, NENF, NEURL3, NFAT5, NFATC1, NFATC2, NFATC3, NFATC4, NFKBIB, NGLY1, NGRN, NHERF1, NHERF2, NHERF4, NHLRC3, NIF3L1, NIM1K, NIPA2, NLK, NLN, NLRC5, NLRP3, NMB, NME8, NME9, NMS, NMU, NOAZFP, NOC3L, NOG, NOL9, NOTCH2NLA, NOTUM, NOXRED1, NPAS1, NPAS2, NPAS3, NPB, NPBWR2, NPFF, NPHP1, NPHS2, NPLOC4, NPM1, NPNT, NPPC, NPS, NPVF, NPW, NR0B2, NR1D1, NR1D2, NR2C1, NR2E1, NR2E3, NR2F1, NR2F6, NR4A1, NR4A2, NR4A3, NR5A2, NR6A1, NRG3, NRK, NRTN, NTHL1, NTN5, NTS, NUBP2, NUBPL, NUCB2, NUCKS1, NUDC, NUGGC, NVL, NXF1, NXN, NXNL2, NXPE1, NXPE3, NXPE4, NXPH1, NXPH2, NXPH3, NYX, OBP2A, OBP2B, OBSCN, OC90, OCLN, ODAD2, ODAM, ODAPH, OGA, OGFR, OGG1, OIT3, OLFM3, OLFM4, OLFML1, OMD, OOSP2, OPA1, OPHN1, OPN1MW, OPN1MW2, OPRPN, OPTC, OR10D3, OR10H1, OR10J1, OR10J4, OR10J5, OR10S1, OR10T2, OR11G2, OR13C8, OR13F1, OR13G1, OR14L1, OR1D2, OR1D4, OR2A1, OR2AK2, OR2B8, OR2L13, OR2T2, OR2T27, OR2T3, OR2T4, OR2T5, OR2V1, OR4C46, OR4F16, OR4F29, OR4F5, OR4F6, OR4K3, OR4M2, OR4N4, OR4N5, OR51B5, OR51C1, OR51D1, OR51I2, OR51M1, OR52E1, OR52K1, OR52L1, OR52P1, OR56A3, OR56A4, OR56B2, OR5AC2, OR5D14, OR5D18, OR5D3, OR5K4, OR5W2, OR6A2, OR6C6, OR6C70, OR6C75, OR6C76, OR6K2, OR6M1, OR6N1, OR6N2, OR6P1, OR7A17, OR8A1, OR8B2, OR8B8, OR8J2, OR9Q1, OR9Q2, ORM2, OSBPL5, OSER1, OSGEP, OSGEPL1, OSM, OSR1, OSTN, OTOF, OTOG, OTOL1, OTOR, OTOS, OVCH1, OVCH2, OVGP1, OXNAD1, OXSR1, P3R3URF-PIK3R3, PALD1, PALMD, PAMR1, PAN3, PAPLN, PAPOLB, PAPOLG, PAPPA, PAPPA2, PARL, PARN, PARP10, PARP12, PARP15, PARP16, PARP4, PARP6, PARP8, PARP9, PATE1, PATE2, PATE3, PATE4, PAX8, PBK, PBLD, PCED1B, PCF11, PCMTD1, PCMTD2, PCNT, PCOLCE, PCOLCE2, PCSK1, PCSK1N, PDAP1, PDCD2, PDCD2L, PDCL, PDGFRL, PDIA2, PDIA5, PDIA6, PDIK1L, PDILT, PDPR, PDYN, PDZD11, PDZD2, PDZK1, PEAK1, PEBP1, PEBP4, PELI3, PENK, PEPD, PER1, PER2, PER3, PEX7, PF4, PF4V1, PFN4, PGA3, PGA5, PGBD1, PGC, PGGHG, PGLYRP1, PGLYRP4, PGPEP1, PGPEP1L, PHACTR3, PHLPP1, PHLPP2, PI15, PI3, PIDD1, PIF1, PIN4, PINLYP, PIP, PIR, PITRM1, PKDCC, PKIB, PKIG, PKN3, PKP1, PLAAT5, PLAC1, PLEC, PLEK, PLGLB1, PLGLB2, PLS1, PLS3, PLSCR2, PLSCR3, PM20D1, PM20D2, PMCH, PMPCA, PMPCB, PMS1, PMS2, PNCK, PNKD, PNKP, PNN, PNOC, PODN, PODNL1, POLH, POLI, POLL, POLM, POLN, POLQ, POLRMT, POMP, POP1, POP4, POP5, POTEI, PPEF1, PPEF2, PPFIA1, PPFIA3, PPIAL4G, PPIE, PPIL1, PPIL3, PPIL4, PPIL6, PPM1A, PPM1B, PPM1E, PPM1F, PPM1G, PPM1H, PPM1J, PPM1K, PPM1M, PPM1N, PPP1CB, PPP1R11, PPP1R12A, PPP1R12B, PPP1R13B, PPP1R13L, PPP1R14A, PPP1R14B, PPP1R14D, PPP1R15A, PPP1R15B, PPP1R1A, PPP1R1B, PPP1R2, PPP1R3B, PPP1R3C, PPP1R7, PPP1R8, PPP1R9A, PPP2R1B, PPP2R2B, PPP2R2C, PPP2R2D, PPP2R3A, PPP2R3B, PPP2R5A, PPP2R5B, PPP2R5D, PPP2R5E, PPP3CB, PPP3CC, PPP4C, PPP4R1, PPP4R2, PPP4R3A, PPP6C, PPP6R3, PPTC7, PPWD1, PPY, PRADC1, PRAG1, PRAME, PRAP1, PRB2, PRB3, PRB4, PRC1, PREPL, PRG3, PRH1, PRH2, PRICKLE3, PRICKLE4, PRIMPOL, PRKACG, PRKRA, PRL, PRLH, PROCA1, PROK1, PROK2, PRR27, PRR29, PRR4, PRSS12, PRSS16, PRSS2, PRSS22, PRSS27, PRSS33, PRSS36, PRSS37, PRSS38, PRSS48, PRSS50, PRSS53, PRSS54, PRSS56, PRSS57, PRSS58, PRTFDC1, PSAPL1, PSG1, PSG2, PSKH1, PSKH2, PSMC1, PSMC2, PSMD3, PSME3, PSMF1, PSMG3, PSORS1C2, PSPN, PSTK, PTAR1, PTH2, PTMS, PTP4A1, PTP4A2, PTP4A3, PTPA, PTPDC1, PTPMT1, PTPN12, PTPN13, PTPN14, PTPN18, PTPN20, PTPN21, PTPN23, PTPN3, PTPN9, PTRH1, PTRH2, PTRHD1, PTX3, PTX4, PUDP, PUS1, PUS10, PUS3, PUS7, PUS7L, PUSL1, PXDNL, PXN, PXYLP1, PYDC1, PYROXD2, PYY, PZP, QPCTL, QRFP, QTRT1, QTRT2, R3HDML, RAB32, RABGAP1, RAD1, RAD17, RAD21, RAD50, RAD51AP1, RAD51D, RAD9A, RAD9B, RANBP1, RANBP10, RANBP17, RARRES2, RASA1, RASGRP3, RASSF1, RASSF2, RASSF5, RB1, RBBP8, RBBP9, RBM10, RBM44, RBM5, RBM6, RBMX, RBP4, REEP1, REEP3, REEP4, REEP6, REG1B, REG3A, REG3G, REG4, REL, RELB, RELN, RESP18, RETN, RETNLB, REV1, REXO1, REXO2, REXO4, REXO5, RFC1, RFPL1, RFPL2, RFPL3, RFPL4A, RGS12, RGS2, RGS4, RHCE, RHOT2, RIPK3, RLN1, RLN2, RLN3, RNASE10, RNASE11, RNASE12, RNASE13, RNASE2, RNASE3, RNASE6, RNASE7, RNASE8, RNASE9, RNASEH1, RNASEH2A, RNASEK, RNASEL, RNASET2, RNF225, RNGTT, RNH1, RNLS, RNMT, RNPEPL1, ROPN1L, RP1, RPAP2, RPGR, RPP21, RPP30, RPP38, RPP40, RPS27, RPS6KB2, RPS6KC1, RPS6KL1, RPTN, RRBP1, RRP8, RS1, RSAD1, RSKR, RSPH1, RSPO1, RSPO3, RSPO4, RTBDN, RTCA, RTF2, RTN3, RTN4IP1, RWDD1, RWDD2A, RWDD2B, RWDD4, RYBP, S100A12, S100A16, S100A7, SAA1, SAA2, SAA4, SACS, SAMD1, SAMHD1, SAMTOR, SARAF, SARM1, SAV1, SBF1, SBK1, SBK2, SBK3, SBSN, SBSPON, SCD5, SCG2, SCG3, SCG5, SCGB1C1, SCGB1C2, SCGB1D1, SCGB1D2, SCGB1D4, SCGB2A1, SCGB2A2, SCGB3A1, SCGB3A2, SCGN, SCLT1, SCRG1, SCRN1, SCRN2, SCRN3, SCT, SCYL3, SDCBP, SDHAF4, SDR42E2, SEC16B, SELENOP, SELENOS, SEMA3B, SEMA3D, SEMA3E, SEMA3F, SEMA3G, SEMG1, SEMG2, SEPTIN10, SEPTIN11, SEPTIN3, SEPTIN4, SEPTIN8, SERHL2, SERPINA10, SERPINA11, SERPINA12, SERPINA2, SERPINA4, SERPINA9, SERPINB1, SERPINB10, SERPINB11, SERPINB12, SERPINB13, SERPINB7, SERPINB8, SERPINB9, SERPINE3, SERPINI2, SETX, SF3A1, SFN, SFRP2, SFRP5, SFTA2, SFTPA2, SFTPB, SFTPC, SH2D1A, SH2D1B, SHC1, SHISA2, SIGLEC5, SIK1, SIM1, SIM2, SLA, SLC22A10, SLC22A24, SLC22A31, SLC25A10, SLC2A11, SLC35F6, SLC47A2, SLC68A1, SLC71A2, SLC7A6OS, SLC9C2, SLPI, SLURP1, SLX1A, SMC3, SMCHD1, SMG1, SMOC1, SMOC2, SMR3A, SMR3B, SMUG1, SNCG, SNED1, SNRK, SNRNP25, SNUPN, SNX25, SOFU1, SP1, SPACA3, SPACA5, SPACA5B, SPACA7, SPAG11A, SPAG11B, SPAG6, SPARCL1, SPAST, SPATA20, SPATA6, SPEG, SPINK1, SPINK13, SPINK14, SPINK2, SPINK4, SPINK5, SPINK7, SPINK8, SPINK9, SPINT1, SPINT3, SPINT4, SPMIP8, SPOCK1, SPOCK3, SPON2, SPP2, SPRTN, SPRYD3, SPRYD4, SPRYD7, SPTB, SPX, SRGN, SSC4D, SSC5D, SSH2, SSH3, SSR4, SSRP1, SSU72, SSUH2, STAT5A, STAT6, STATH, STC1, STC2, STEAP2, STEAP3, STIM2, STK11IP, STK17A, STK31, STK32A, STK32B, STK32C, STK36, STK38, STK38L, STK39, STK40, STKLD1, STMN1, STMP1, STOML2, STRADA, STRADB, STRAP, STX5, STYX, STYXL1, STYXL2, SUFU, SUGCT, SULT1A2, SULT1A3, SUPT16H, SURF1, SYNJ2BP, SYT15, SYT16, SYT6, TAB1, TAC1, TAC3, TAC4, TACC1, TACC2, TACC3, TAF10, TAF15, TAF1L, TAFA1, TAFA3, TAFA4, TAFA5, TAMM41, TANK, TAPBP, TARBP1, TARS3, TAS2R19, TAS2R20, TAS2R30, TAS2R31, TAS2R42, TAS2R43, TAS2R46, TAS2R5, TAS2R50, TAS2R8, TAS2R9, TASP1, TATDN2, TATDN3, TBC1D2, TBC1D23, TBC1D32, TBCEL, TBCK, TBKBP1, TBXT, TCN1, TCOF1, TDP2, TDRD7, TENT2, TENT4A, TENT4B, TESK2, TEX13A, TEX14, TFB1M, TFB2M, TFF1, TFF3, TG, TGFBI, TGM1, TGM4, TGM5, TGM6, TGM7, TGS1, THBS4, THG1L, THOP1, THUMPD2, TIMELESS, TIMM50, TIMM8A, TIMP4, TINAG, TINAGL1, TIPARP, TIPE1, TLK1, TMC2, TMC3, TMC4, TMC5, TMC8, TMED1, TMED10, TMEM183A, TMEM38A, TMEM38B, TMPPE, TMSB4X, TMSB4Y, TMX1, TNFAIP2, TNFAIP6, TNFAIP8, TNFRSF6B, TNFSF13, TNNI3K, TNNT1, TNNT2, TNPO2, TNRC6C, TNS2, TNS3, TNS4, TOB1, TOB2, TOGARAM1, TOM1L2, TOMM40L, TOP3A, TOP3B, TOR1A, TP53BP2, TP53I3, TP53RK, TP63, TP73, TPD52L3, TPM1, TPP2, TPSB2, TPSD1, TPST1, TPX2, TRAFD1, TRAPPC12, TREML4, TREX1, TREX2, TRH, TRIAP1, TRIM14, TRIM16, TRIM29, TRIM4, TRIM49, TRIM49B, TRIM49C, TRIM49D2, TRIM51, TRIM64, TRIM75, TRIML2, TRMO, TRMT10A, TRMT10B, TRMT10C, TRMT11, TRMT13, TRMT1L, TRMT2A, TRMT2B, TRMT44, TRMT5, TRMT61A, TRMT9B, TRMU, TRNT1, TRO, TRPT1, TRRAP, TRUB1, TRUB2, TSEN2, TSEN34, TSFM, TSHB, TSKS, TSKU, TSN, TSPO2, TSSK2, TSSK3, TSSK4, TSSK6, TSTD2, TTBK1, TTBK2, TTC9B, TTL, TTLL1, TTLL11, TTLL2, TTLL3, TTLL4, TTLL5, TTLL6, TTLL7, TTLL9, TUBA3D, TUBA3E, TUBA4B, TUBAL3, TUBB8, TUBB8B, TUBG2, TUBGCP3, TUBGCP6, TUFT1, TULP1, TULP2, TULP3, TUSC2, TUT1, TUT4, TUT7, TWF2, TWNK, TWSG1, TXNDC16, TXNDC2, TXNDC5, TXNDC8, TXNDC9, TXNL1, TXNL4A, TYSND1, TYW1, TYW2, TYW3, TYW5, UBA52, UBALD1, UBALD2, UBAP2L, UBASH3A, UBASH3B, UBE2N, UBIAD1, UBL4A, UBL4B, UBLCP1, UBQLN3, UBQLNL, UBTD1, UBTD2, UBXN10, UBXN11, UCMA, UCN, UCN2, UCN3, UHMK1, ULK4, UPF1, UQCC3, UQCC6, USB1, USP17L1, USP17L2, USP17L3, USP17L5, UTP11, UTS2, UTS2B, VAPA, VAPB, VASH1, VAT1, VAT1L, VAV3, VEGFD, VGF, VIP, VIT, VMO1, VN1R2, VN1R5, VPREB1, VPS29, VRK1, VRK3, VSTM2A, VWA1, VWA2, VWA3A, VWA3B, VWA5A, VWA5B1, VWA7, VWA8, VWC2, VWC2L, VWCE, VWDE, WDR1, WFDC1, WFDC10A, WFDC10B, WFDC11, WFDC12, WFDC13, WFDC2, WFDC3, WFDC5, WFDC6, WFDC8, WFDC9, WFIKKN1, WFIKKN2, WHR1, WIF1, WNK2, WNK3, WNK4, WNT10A, WNT10B, WNT16, WNT2, WNT2B, WNT3, WNT8B, WNT9A, WNT9B, WRNIP1, XCL1, XCL2, XPNPEP1, XPNPEP3, XPO5, XPO6, XPO7, XPOT, XRCC5, XRN1, XRN2, XXYLT1, YAF2, YKT6, YPEL2, YWHAG, ZAR1, ZAR1L, ZC2HC1A, ZC2HC1B, ZC3H12B, ZC3H12C, ZC3H12D, ZDHHC1, ZDHHC12, ZDHHC14, ZDHHC15, ZDHHC16, ZDHHC17, ZDHHC18, ZDHHC19, ZDHHC2, ZDHHC20, ZDHHC21, ZDHHC22, ZDHHC24, ZDHHC4, ZDHHC6, ZDHHC7, ZDHHC8, ZDHHC9, ZER1, ZFAND2B, ZFAND4, ZG16, ZG16B, ZNF185, ZNF367, ZPBP, ZPBP2, ZRANB2, ZRANB3, ZYX
